Gene lists read by software from the paper's tables and supplementary files (Rummagene). Names were converted to human gene symbols, whatever the organism studied; row order is not kept.

Genes (14): EBI3, P2RX5, EXO1, IL10RA, MYO1G, ARHGDIB, NDC80, SLAMF1, HLA-DPA1, E2F2, BCL2A1, APOBEC3B, LTA, CCL4
Column: v1.xml-Table_1-Gene

Paper: PMC13578979
